Source: Rummagene, which extracts columns of genes from supplementary tables. Genes are given as human symbols even where the study used another organism, and not in the table's order.

Genes (5): BAG1, BCL2L11, CDKN1A, CDKN1B, RAD52
Column: ijerph-16-02389.nxml--Target_Gene
Caption: cDNA (Applied Biosystems, Waltham, MA, USA) and quantified using qRT-PCR with gene specific primers (**Table 2**)  qRT-PCR primers for the target genesNrF2NFκBMycNCDKN1ACDKN1BRAD52BIMBAG1β-actin

Paper: PMC6651735
